Paper: PMC6646663
Source: Rummagene, which extracts columns of genes from supplementary tables. Genes are given as human symbols even where the study used another organism, and not in the table's order.

Column: fnins-13-00717.nxml--Blood_cytokine
Caption: CI, 0.453–1.365; p < 0.001 levels when compared with healthy controls (Figures 2, 3; **Table 1**)  Summary of comparative outcomes for measurements of blood cytokine levelsTNF-αCRPIFN-γTGF-βIL-1βIL-4IL-6IL-10IL-17
Genes (5): CRP, IL10, IL17A, IL4, IL6
